Paper: PMC3891574
Gene lists read by software from the paper's tables and supplementary files (Rummagene). Names were converted to human gene symbols, whatever the organism studied; row order is not kept.

Column: v1.xml--Rhyming; v1.xml--Unnamed_2
Genes (7): CAT, CHL1, DCSTAMP, KIT, NUP214, RAN, RBM8A
